Paper: PMC3387223
Source: Rummagene, which extracts columns of genes from supplementary tables. Genes are given as human symbols even where the study used another organism, and not in the table's order.

Column: pone.0039813.s007.xls-Sheet1-Supplementary_Table_3_Differentially_methylated_CpG-s_and_genes_in_stage_I_NSCLC_samples_compared_to_cancer-free_lung_control_samples
Caption: 379 genes hypermethylated and 373 CpGs in 336 genes hypomethylated in NSCLC (Figure S1, **Table S1**)  Differentially methylated CpGs and genes in stage I NSCLC compared to cancer-free lung control samples. Mean Beta represents the methylated signals divided by the sum of methylated and unmethylated signals for each analyzed CpG. Beta-diff. was calculated by subtracting the Mean Beta value of a cancer-free lung from the Mean Beta value of stage I NSCLC samples.(XLS)  Click here for additional data file
Genes (662): EFEMP2, SSH3, TCN2, OR51B4, AGXT, TSPAN32, CMTM8, CCT6A, RNASE3, DPP6, TRIM40, FOXG1, SMPD3, AGER, MS4A8, GPR27, SLC17A1, NLRP8, CD300LB, KLK2, POU3F3, VNN1, GK2, OR12D3, CNR1, ADGRA2, RASGRF2, COL17A1, ALKAL1, GRIA4, NTRK3, PATE2, GAL3ST3, OLIG2, RENBP, SYNM, CCL7, NPY5R, THRB, PAX4, ANKMY2, TRIM15, MMRN2, PHOX2A, MAGEA6, AJAP1, HTR2C, UBE2V2, LRP5, CIMAP2, EDNRB, TRIM49, BFSP2, C8orf34, VPS33A, GPR25, TNFRSF10A, MYH4, ZNF875, MGAT1, TMPRSS11F, NPAS4, RNASE1, LPA, CDH13, NEFH, INSL4, BCL2, FCRL3, MAGEC3, ZNF541, BPIFA1, CPEB4, TRIM58, MCM5, MDFI, TBX5, G6PC1, KSR1, EPO, GATA4, SLC24A2, CNNM1, HMGCL, HOXA2, SYN3, CNTNAP4, H3C12, CLDN8, VHL, SPAM1, NOS3, KRT72, TLX3, ZMYND10, SFRP1, RUNX3, CA3, LY6K, CPNE9, LUC7L, ADRB3, NECAB2, SPARCL1, ART4, EIF4E, SYTL1, CCL8, TM6SF1, CBFB, CLIP3, CD28, MORC1, PTPN6, PKDREJ, NCKAP1L, ADAMTS18, RNASE6, TF, HOXD12, FSD1, GPR62, PLA2G3, TOMM20L, HOXD10, IRX4, NOD2, SALL3, LAIR2, CYP11B2, XBP1, LILRA1, LSP1, VSTM1, HLF, GABRA5, OR10J1, LACRT, ATIC, PRRT1, MYOD1, CD1C, CD300E, GREM1, TRHR, ALDH1A2, LAMA2, TP73, CIITA, GLIPR1, PLEKHS1, RASSF1, REG1A, ADHFE1, AKR7L, PRLR, GBX2, UBQLN3, IGSF21, HOXB2, CLDN18, ZFP42, OLFML2A, BLZF1, TNFSF18, CSPG5, DEFB118, HOXA7, RGS14, LY96, KRTAP20-2, SOX14, RFFL, TRPM2, TLCD1, CHRM5, UGT3A1, IL21R, NCAN, HBQ1, FTH1, CD1D, HPSE2, AZGP1, SRCAP, IZUMO2, CFAP100, IL21, GDF3, PRDM14, TRHDE, TNF, CCL15, NLRP10, CDK14, PNPLA4, TMEM116, REG1B, ZNF577, SPON1, SIGLEC12, KRTAP20-1, EPAS1, DLK1, SMCO4, TBX4, SCGB1D2, ATP4A, CDO1, RTP1, GDF2, TECTA, HSPA2, HLA-G, GPR26, DPYS, LIN7A, FLG, CD1E, ANGPTL2, SOX1, MKRN3, GUCY2D, MAP3K14, KLHL21, FOXD2, TRIM31, ZNF511, SNRPN, SRPX2, MARCO, CASP2, TBX20, DEFA1, F11R, SYCP1, MMP13, OPRM1, KLF11, TMEM88, RIN2, KRTAP11-1, DMRTC1, WFIKKN2, SH3GL3, FLRT2, S100A10, NKX3-2, ADCY2, HOXD4, MYT1, PCDHGB7, TKFC, SORCS3, GBGT1, RUNX1, TNS1, CMTM2, MAGEB4, UNKL, GRM6, CHODL, CUX2, GPR6, CDH18, ATP10A, FERD3L, DISP1, CTLA4, OR2F1, DCAF12L1, DYNLT5, TRPC5, FCER1A, NTSR1, CEACAM4, ZNF454, SCARF2, CST7, CEACAM19, DEFB126, GALR1, KCNA5, SALL4, KCNA1, SAMD10, MAGEB6, EDN3, HCN1, ZNF177, HFM1, PCDHB15, UTF1, DEFB106A, FLT4, RPA3, NETO1, SLC51A, HOXA13, PDE10A, IRAG2, EBI3, SLC39A12, GRIK2, LCE3E, PTPN20, PLP1, DAPP1, KRTDAP, GNG4, WFDC6, PAX9, STAR, EPOR, ACSM1, SLC6A2, SIRPB1, TRPM6, ADORA2A, GAS7, OR5I1, RASL10A, PRAC1, XAGE5, SIX6, GPR75, IL36G, SLC34A2, LGALS12, MT1A, SERPINB3, ABCA3, VIPR2, C1orf87, SPAG6, SOX17, PTGDR, MYH1, ACTL6B, CRP, AQP1, DLC1, MB, NID2, CASP8, ADCY8, SLC38A4, ZMYND8, BCAN, AFF3, SERPINB13, AMT, GRIK3, BRS3, TINAG, TOB1, HOXC11, SCN7A, FGF4, SERPING1, DCC, CCL22, MMP26, ZNF677, KCNC1, DGKA, STMN2, ZNF154, ARPP21, PCDHGB4, SPATA19, B3GALT5, KRTAP8-1, CUEDC1, OTX2, DRD1, CDKN2A, LRAT, WT1, DEFB119, LILRA2, ATP6V0D2, EVI2B, HOXD8, ZNF540, POU4F2, EOMES, PKMYT1, CLIC3, CPS1, CRMP1, PITX2, RYR2, ICAM4, RRM2, PRX, MGMT, H3C6, TAS2R1, POU3F1, OR2C3, TRH, FCRL2, HDC, MARCHF1, ST18, ABCC2, PTPRD, DEGS1, GRM8, LRFN5, CXCL5, ACVRL1, SLC15A2, CCL4, TMEM176A, PSEN2, HOXB1, MX2, GLI2, ABRAXAS2, PLEKHB1, REG3G, HYAL4, MKX, FOXL1, ACTA1, SLC2A14, SERPINB5, KRTAP13-1, TAOK2, ZSCAN1, OR1A2, SIRPD, KRTAP15-1, GCM2, TRAPPC12, CCL3, NPR2, ADRA2C, ZNF48, ADCY4, GRAP2, CFAP52, CDH8, HOXD9, FOSL1, EDARADD, AHSP, RGS18, ELANE, HBB, SPDYA, CFTR, DLX5, FTHL17, SOX3, CORO6, KCNA6, CTNNAL1, SOFU1, OR1G1, FCN2, HCAR3, NR2E1, SCO1, B3GALT1, ALX4, ADA, MAPK15, C7, GHSR, CLDN19, NEFM, ZNF671, FAM110A, RNF126, H4C6, PLCL1, HOXB4, SOX11, AMBP, COLEC10, ZNF610, LCP1, RIPK1, PABPC5, SNX33, TUBB6, CTSG, NXF2, PYHIN1, FBXW10, MARK2, RNF133, IFNA8, NKX6-2, FCGR1A, NPTX2, GPR55, LCE1B, DRD5, KLB, NMUR2, SLC5A8, AHR, NEUROG1, CLDN5, NRIP2, LEP, FBXO39, SSTR4, LHX1, TAS2R60, LRRC74A, KRTAP6-2, CDH9, ACSBG2, C1QB, SST, ATXN3, PRLHR, FAM135B, ZFP41, TAL1, HOXB6, DCD, HAND2, WBP1L, TCN1, INPP5B, CACNA1A, ADRA2B, KCNG3, SLC67A1, COX7A1, SLC2A3, ENTPD2, ZNF135, CD53, H1-1, HOXA11, CDH20, ONECUT2, ASGR2, ZNF560, PGLYRP1, MAGEA3, IRF8, ASB12, MAPK13, PDE4DIP, PIGZ, DUSP2, PDILT, PATE1, NRXN3, CSRNP1, OAS2, PAX7, AIP, HEPH, TMC6, RIPOR3, CD1B, SFN, REG3A, VSX1, ZNF606, PAX3, ATP8A2, ARHGEF4, PTPN22, IL17A, MNDA, SCRT1, IL18RAP, GCSAML, GSX1, KIF12, CARTPT, OTP, CBLN4, HOXA5, HSPA12B, WRAP73, MT1G, SLC6A18, RETNLB, SCGB2A2, FGF18, CD33, SFRP2, GP1BB, PLEC, DRD4, KCTD12, OR12D2, HOXA4, PRSS2, ST6GAL1, CPXM2, SPMIP5, PENK, CABP5, H2BC11, OR2W1, FCGR3A, NEK3, C14orf93, PCSK6, POLG2, EPB41L3, EVX1, UGT1A6, CA1, TAC1, CCDC181, GCSAM, RNASE8, HOXD3, PHACTR2, ZNF625, KRT86, AIM2, TNFSF12-TNFSF13, HCAR2, ALDH1A3, GIPC2, NLRP14, DGKI, EDA2R, NPY, CNGA2, DNTT, TMEM40, MESP1, BHMT, BDKRB1, VAMP8, GSC2, HOXA9, NIPSNAP1, MTNR1B, CACNG5, CLEC7A, ABTB1, RGS5, CEBPG, CHRNA6, NLRP9, ADGRE3, FSHB, BRSK2, SLC18A3, GNA15, BARHL2, FZD2, BMP15, TFAP2B, MT1E, RIMS4

Column: pone.0039813.s008.xls-Sheet1-Supplementary_Table_4_Differentially_methylated_CpG-s_and_genes_in_stage_I_SCC_samples_compared_to_stage_I_AC_samples
Caption: CpGs in 223 hypermethylated genes and 513 CpGs in 436 hypomethylated genes (Figure S2, **Table S2**)  Differentially methylated CpGs and genes in squamous cell carcinoma (SCC) compared to adenocarcinoma (AC) samples. Mean Beta represents the methylated signals divided by the sum of methylated and unmethylated signals for each analyzed CpG. Beta-diff. was calculated by subtracting the Mean Beta value of AC from the Mean Beta value of SCC.(XLS)  Click here for additional data file
Genes (619): HRH3, NHS, PRG3, HNMT, SPRR2D, LHX2, GATA3, HOXA11, DNASE1L1, SERPINB7, OCRL, PLXNA3, CLSTN2, IRX4, ALKBH1, VAV3, EPHX3, RSPO2, HDAC8, CNRIP1, AMOT, MTMR8, WNK2, ADAMTS2, CLXN, SPRR2A, P2RY14, FAM107B, PCDHB15, JPH3, RPL36A, PEAK3, WDR13, ABL2, SLC34A2, GDI1, COL1A1, CACNG1, ZNF513, FRMPD4, ELK1, TEKT3, ABCA4, MYT1, SLC9A3, C1QTNF5, C4BPB, RUNDC3A, SYNDIG1, UPRT, FLRT2, ACSL4, UGT1A3, EN1, SLC7A3, BCORL1, FGF4, VCY, PHACTR3, BEND5, CRMP1, RUNX3, AKR1B1, SHD, PLAAT5, SLAMF9, KRT15, AP3B2, MUC1, CD8B, LCE3D, SNN, AMMECR1, BCAP31, CPM, PAK6, PRPS2, OPHN1, PRKAR1B, TFE3, MMP25, NAT8, TF, CNGA2, USP11, PNCK, SIGLEC12, RTL8C, CA1, ATRX, AR, DLX5, PPP1R16B, RAB9B, DACH2, SEPTIN9, RTN1, CLTCL1, ACTN2, ACOX2, GPR173, NFASC, ZIC3, SERPINB12, KLHL6, CD99L2, PLA2G12B, AIM2, WNK3, ARAF, HAS1, ZHX3, GPR83, XK, CD24, NAP1L2, CHRNB1, PMAIP1, RELN, PNMA6A, BATF, PHF6, FAM78A, ATP6AP2, CUX2, EDN3, LCE1D, UNC80, BHMT, MSN, CTSE, TMED6, ST8SIA2, CYTIP, DPPA2, NIBAN1, CACNA1G, ELF4, ELMO1, DGKI, LAS1L, HS3ST3A1, EBP, EVL, HECW1, USP51, BEX3, RUNX2, CHST4, ICAM4, LHX1, EGR2, SPSB4, AFF2, DCST2, CPLX2, APOH, IDH3G, LANCL3, EYA2, RP2, SPRR4, CCNQ, RNASE1, SPRR1B, TRO, LRRC17, NME5, RIMS4, CHI3L1, NLGN4X, EFNB1, SCML1, PDZD4, CARD14, LIPC, SFTA2, FES, FOLH1, SLC6A2, NSG1, ATAD3C, BBLN, PAK5, ASCL2, H2BC3, GIMAP1, KCNG1, ITM2A, FABP5, ZNF41, SYT9, WNK4, SPRR1A, HMGB3, GUCY2F, REPS2, MOSPD1, RAB39B, PRKCB, GK, SCG5, AJAP1, ZNF154, SACK1A, VASH1, ZNF532, KRT23, LPAR3, SH3GL2, COMP, IDS, MPP1, HOXA2, MAGED4, MCAM, KRT2, NLGN3, ATP8B1, KCNH4, RPS6KA2, ST18, CHRNA10, DCANP1, CFAP100, CDK3, GRIN3A, IGF2BP1, ADGRG5, SLC75A1, CSF1R, TGM3, LHFPL2, ARMCX4, TBX4, IRS4, RGS7, KRT7, LAMP2, ZMYM3, CRCT1, HTR2B, GATA5, CTSF, TGIF2, CFB, HAAO, UXT, HSD17B10, LAX1, CARD10, KRABD4, SLC5A1, NEUROG3, TFPI2, MGAT1, VHL, AIFM1, RPL10, ATP6AP1, ATP8A2, XKR6, PCSK1N, STAC2, TAF1, GDAP1L1, MAPK15, GLRA2, HOXA13, PIGR, MGMT, ME3, BEX1, CACNB2, PSG4, MRGPRF, RAB4A, SH3BGRL, HLA-DMA, SCRT2, FLI1, FAM50A, ARHGAP6, HSD17B2, GLP1R, CHGA, EMILIN2, BCOR, HKDC1, CEACAM7, HNF1B, GPR135, PRMT8, PCDHGB4, CCDC22, ATP7A, RPGR, PROK2, MMP24, CD14, B3GALT2, ARHGEF9, HTATSF1, MSC, MMP2, IL19, NRN1, KRT72, DMRT1, PDE4C, APEX2, PFKFB1, RBMX, MX2, CRB1, ZNF135, ADAM23, SYT2, SCNN1B, CROT, FBN2, C1GALT1C1, RIMS2, HSF4, SH3KBP1, TMEM121B, SLC38A4, SCML2, PCYT1B, SLC29A1, ZNF132, APC2, TMLHE, RAP2C, SPRR3, MT1E, FCMR, MYO3A, USH2A, ACSBG2, SUV39H1, ITGA4, VBP1, CDH9, MED12, SLC7A7, RAB33A, UBE2A, TRIM29, SLC10A3, IRAK1, SYT3, RPL39, MTMR1, SYNE2, UBQLN2, FAM120C, HOOK3, EFCAB3, CIZ1, NDUFB11, PBDC1, LXN, JAM2, C5AR2, WNT2, SOX8, DCLK1, DNAH5, CXCL5, MOXD1, OTUD5, SLC9A6, KCNB2, SOX7, INA, RIPOR2, SYTL4, SCUBE3, CNKSR2, ADA, H1-1, TSLP, ESX1, HOXD12, MTCP1, RBMX2, ADCY5, FHL1, SLC15A4, GRIK2, GPRASP3, SLC15A2, MAOA, MLLT11, ZNF540, FGF19, UBL4A, SLC25A14, EYA4, CETN2, SLC49A3, PORCN, SYN1, POSTN, DCHS1, PTPRO, BRDT, H3C11, DLX1, PHEX, LPP, GPC4, PLEK2, PDK3, DNAJA4, PLP2, EMD, GIMAP5, FOXD3, TM6SF1, KIF4A, BCL11B, LONRF3, BNC1, OSGIN1, PITX3, TP63, ADCY1, GABRR1, LAMA2, RUNX1, KLK4, SGK2, ZNF117, HOXD10, WNT3A, ZNF610, ZNF671, IER2, PIM2, CLDN18, SH2D1A, FSBP, SFRP1, IL13RA2, CNIH3, LCE5A, GNAZ, ARHGEF4, AKR1B10, WFDC6, NEIL1, MID2, SELENBP1, ZNF320, POLA1, FANCG, SST, IL13RA1, VWA1, TAMALIN, STAR, BRCC3, WT1, CTTNBP2, SYNC, PHKA2, ARSL, ZDHHC15, MOSPD2, PDE8B, PGRMC1, TSC22D3, JADE3, SHOC1, ELOVL4, TAGAP, H4C13, OFD1, TSPYL2, CHST7, P2RY4, EOLA2, CLEC4C, BRSK2, SPOCK1, RPL36, NTRK3, FLG, NTF3, GLA, SYNPO2, KCNK9, LHX3, SOCS2, SLC6A15, IZUMO1, CASK, IMP4, GUCY1A2, LUC7L, SLC9A7, DLG3, MLC1, ALDH3B1, SELPLG, CRP, DOK1, TRMT2B, KLF14, TTC13, THBS2, PLA2G7, ZBTB46, ELF3, HOXD4, ACTRT1, CACNA1C, FOXD1, NDUFA1, A2ML1, KCNJ10, WDR45, H2BC9, TMEM185A, GSC2, EPSTI1, H3C3, ATP6V0A4, ZNF577, RGL3, NOX3, TWIST1, ALOX15B, DTNBP1, CST11, CAMK2B, DOCK2, TCEAL8, SLIT3, PGK1, SETBP1, NDRG4, ZP4, GPX2, WDR44, SH3GL3, EPHB6, ADAM12, CD8A, CRIP3, ZCCHC12, ALDH7A1, NOL3, GPC2, MAGEH1, FTSJ1, PRDX4, TCEAL1, BST2, UTP14A, KCNA6, SRPX, CARD8, NKAP, ATP10A, ACTL6B, PDYN, CHFR, PLEKHA6, RORC, DSC3, TMEM47, SLC16A2, UGT1A6, PHF8, DGKE, TP73, BAALC, C1QL1, LCE1A, HK2, DENND2D, DRC2, SLC8A3, BEX2, COL5A2, HS3ST2, GAL3ST1, EOLA1, FBN1, PF4, LMO3, TNS1, TNFRSF10C, CDKN2A, GPC3, ACAP3, KLF11, FOLR1, XKRX, TRHR, SYP, SYT10, WIPF1, VWC2, EDA, FFAR2, DPYSL5, DPP6, CALY, MBNL1, ELOVL2, G0S2, SLC39A4, MATK, LRRC25, FUNDC2
